Paper: PMC2612021
Gene lists read by software from the paper's tables and supplementary files (Rummagene). Names were converted to human gene symbols, whatever the organism studied; row order is not kept.

Column: 1471-2199-9-103.nxml--Gene_symbol; 1471-2199-9-103.nxml--Unnamed_0; 1471-2199-9-103.nxml--GeNorm; 1471-2199-9-103.nxml--Unnamed_3
Caption: PPIA>HMBS>RPLPO>YWHAZ. The group with M values >0.7 (not suitable for normalization) were PGK1>HPRT1>TBP>GAPDH>UBC>B2M>GUSB>TFRC (Table **4**)  Rank of expression stability (in lung tissues) calculated by GeNorm and NormFinder softwaresGenesPPIAPOLR2A18SHMBSRPLP0IPO8ACTBYWHAZHPRT1TBPPGK1UBCGUSBTFRCGAPDHB2M
Genes (15): B2M PGK1 IPO8 HMBS YWHAZ TFRC POLR2A TBP GAPDH HPRT1 GUSB PPIA RPLP0 UBC ACTB
